Paper: PMC10019133
Gene lists read by software from the paper's tables and supplementary files (Rummagene). Names were converted to human gene symbols, whatever the organism studied; row order is not kept.

Column: medi-102-e33291.nxml--TFs
Caption: The transcription-regulated network of hub genes included 153 nodes and **2**  The transcription factors of hub genes and their main function. Only TFs having more than 2 connections were representedKDM5AETV4GTF2E2RFX1ZNF2ZBTB11CHD1NFRKBSMAD5RFXANKZNF382E2F4
Genes (12): ZBTB11, SMAD5, KDM5A, CHD1, ZNF382, RFXANK, NFRKB, RFX1, ZNF2, ETV4, E2F4, GTF2E2
